Paper: PMC5558115
Source: Rummagene, which extracts columns of genes from supplementary tables. Genes are given as human symbols even where the study used another organism, and not in the table's order.

Column: WJG-23-5519.nxml--Gene_name
Caption: and antibiotics used in this study were commercially purchased as shown in Supplementary Table **1**  Oligonucleotides used in this studyIL-26AntisenseIL-10R2IL-20R1IL-6IL-8β-actinSTAT1STAT3c-junNF-κBp65
Genes (6): IL10RB IL20RA IL26 IL6 STAT1 STAT3
